Paper: PMC5816634
Source: Rummagene, which extracts columns of genes from supplementary tables. Genes are given as human symbols even where the study used another organism, and not in the table's order.

Column: 41598_2018_20641_MOESM4_ESM.xlsx-overlap_of_TCGA_and_Cluster_mod-Table_S2_Related_to_Figure_7
Caption: expressing groups revealed that 26% of these genes were also significantly downregulated (p = **3**)  Table S3
Genes (35): LAPTM4A, CNNM2, UBE4A, CLPTM1L, RAB11FIP1, B4GALT4, ZNRF2, CCDC69, PLPP1, FBLN1, PLOD2, USP47, DAZAP2, ZNF148, ZNF608, ADD1, SLC44A1, NDRG2, CA13, USP2, REEP1, MAPK3, MRTFB, RUNDC3B, NFE2L2, HADH, HSD17B11, PTPRA, LCOR, ZNF217, SNX13, GNG12, PROS1, PLEKHF2, NCOA2

Column: 41598_2018_20641_MOESM2_ESM.xlsx-RNAseq_data_Cluster_module12-Table_S1_Related_to_Figure_1
Caption: β-catenin. These genes were potential targets that rely on non-canonical, β-catenin-independent Wnt signaling (Fig. **1**)  Table S1
Genes (161): PIP4P2, HSPA13, PPP1R14C, DAZAP2, ADAM10, PLOD2, DAG1, TMBIM6, PPP6R3, DDX41, RSBN1L, IL32, GAPVD1, KCTD3, MRTFB, RNF2, CNOT11, LMAN2, SRPRB, PFN2, RNF111, NFE2L2, FKTN, SLC71A1, VAPA, HNRNPK, ABHD2, NIPA1, RRS1, SH2B3, STK17B, CFL2, CARMIL1, MSMO1, RARS1, CCSER2, REEP1, AP4E1, CHRD, PRKAA1, TSNAX, USP47, GK5, SKA2, CCDC88A, MAPK3, SLC44A1, RAD23B, CDK14, SNX13, B4GALT4, FYRD1, ZNRF2, ANXA6, GNG12, RBM23, MPLKIP, KDM6B, SUPT5H, CAMK4, GALNT1, SELENOI, IQGAP1, CLPTM1L, MAPK14, NT5C, WNK1, INTS6, LCOR, B3GLCT, OTUD1, HMOX1, DEPP1, H2BC5, CA13, SLC11A2, PISD, CCDC69, RPS3, LIN7C, NPNT, WDR55, CDC37, KLHL5, NIBAN1, PCYT2, CANT1, CNNM2, USP37, ADD1, KDM3B, HECTD3, XPR1, FBLN1, CPD, ZNF148, ADAM22, ATP6V1C1, HTATIP2, LAPTM4A, SLC38A7, PBRM1, FAM217B, METTL16, RUNDC3B, AGPS, RAB11FIP1, LPGAT1, HYAL3, SLC71A2, UBE4A, AK3, CDC50A, NDRG2, CFAP20, RO60, SRA1, PTPRA, ZNF367, ITGAV, ANP32E, CDCA4, SLC9D1, HADH, ABI2, ZNF217, PRKAR1B, HACD3, DDIT3, MZT1, FHIP2A, CHSY1, DNAJC11, TRMT1, ZNF276, USP2, HS6ST2, CACUL1, PLEKHF2, LAMP2, CPE, NCOA2, GINM1, ZNF608, AIP, PROS1, TMEM62, CHAC1, FECH, RALGAPA2, TLCD4, SLC25A42, ENPP4, HSD17B11, B9D1, CEP97, ALDH9A1, PLPP1, ESD, RCN2, SYPL1
